Paper: PMC2670823
Source: Rummagene, which extracts columns of genes from supplementary tables. Genes are given as human symbols even where the study used another organism, and not in the table's order.

Column: 1471-2148-9-55-S2.xls-Human-GeneSymbol
Caption: We also characterized DPGs among other eukaryotic genomes [see Additional file **2**]  Additional file 2Table S2. identification and characterization of DPGs in selected eukaryotes  Click here for file
Genes (1008): AAMP, AARSD1, ABCB9, ABCG5, ABHD17B, ACAA2, ACACA, ACAD11, ACD, ACHE, ACIN1, ACOT8, ADAMTS4, ADCY3, ADIPOR1, AFAP1, AGPAT1, AIDA, AK8, AK9, AKR7A2, AKT1S1, ALDH3A1, ALDH6A1, ALG12, ALG2, ALG3, ALKBH1, ALKBH4, ALYREF, ANAPC1, ANAPC10, ANAPC13, ANAPC2, ANKMY2, ANKRA2, ANKRD13C, ANKRD16, ANKRD27, ANKS3, AP3M1, AP4B1, APBA3, APBB3, APCDD1L, APIP, APOO, AQP4, AREL1, ARFIP2, ARFRP1, ARHGAP1, ARHGAP9, ARID3C, ARID4B, ARL16, ARL3, ARPC5, ASB3, ASCC1, ASCC3, ASH1L, ASTE1, ATAD1, ATG12, ATG3, ATG9A, ATP5F1A, ATP5MK, ATP5PD, ATP5PF, ATP6V0A4, ATP6V1D, ATP6V1G2, ATP7B, ATPAF2, AUP1, AURKA, B4GALT6, BAG1, BAG5, BAP1, BCAP31, BLVRB, BOLA2, BOLA2B, BOP1, BRAP, BRCA1, BRD8, BRD9, BSCL2, BTBD7, BTG4, C11orf21, C11orf68, C11orf71, C19orf47, C21orf58, C22orf23, C9orf78, CAGE1, CALR3, CAPN14, CAPRIN2, CAPS2, CASK, CASP3, CBARP, CBLN4, CBX5, CCDC191, CCDC38, CCDC47, CCDC51, CCDC59, CCDC78, CCDC82, CCDC87, CCDC88A, CCDC92, CCR10, CCT6B, CD247, CDC26, CDC42SE1, CDCA3, CDCA5, CDNF, CEBPZ, CEMIP2, CENPK, CENPL, CEP104, CEP19, CEP290, CEP76, CERT1, CETN2, CFAP184, CFAP276, CFAP97, CHCHD4, CHDH, CHEK2, CHIC2, CHMP1A, CHPF, CHST1, CHTF8, CIAO2B, CIAPIN1, CIB1, CINP, CIP2A, CIZ1, CLIP1, CLMB, CMC2, CNOT7, COA3, COA4, COG4, COG5, COG8, COL25A1, COL4A1, COL4A4, COL4A6, COMMD8, COPA, COPE, COPS2, COQ8B, COX11, COX15, CPEB3, CRAT, CRYZ, CRYZL1, CSAD, CSRP2, CSTF3, CTDNEP1, CUL2, CWC15, CXCL16, CYB561A3, CYP39A1, DALRD3, DCAF12L1, DCAF16, DCAKD, DCDC1, DCLRE1A, DCST2, DCUN1D2, DCUN1D3, DDB1, DDT, DDX24, DDX28, DDX31, DDX5, DDX51, DDX54, DEAF1, DENND2B, DENND4A, DEPDC4, DERL2, DESI1, DHFR, DHFR2, DHRS1, DHX29, DHX57, DIDO1, DIS3, DLG4, DMGDH, DNAH3, DNAI4, DNAI7, DNAJC14, DNAJC17, DNAJC27, DNAJC30, DNAJC7, DNASE1L1, DOCK4, DOCK7, DOLK, DPH3, DPM1, DRAM2, DRC10, DRC9, DROSHA, DST, DUOX2, DUOXA1, DUSP15, DXO, DYDC1, DYNLT2, DZANK1, EARS2, EBF3, EBNA1BP2, EEF1D, EEIG1, EFS, EFTUD2, EID2, EIF2B1, EIF2B4, EIF4E3, ELF4, ELP1, EMC1, EMC7, EMC8, ENKD1, ENKUR, ENO1, ENTR1, EPB41L4A, EPHA4, EPM2AIP1, ERCC8, ERG28, ERH, ERI2, ERP44, ESF1, EXD1, EXOC5, EXOC8, EXOSC1, EXOSC5, EXT1, FAM114A2, FAM153A, FAM161B, FAM217A, FAM219A, FAM221B, FAM227B, FAM24B, FAM76B, FAM78B, FAM90A1, FAM9B, FANCB, FASTKD3, FAU, FBXL13, FBXL6, FBXO15, FBXO2, FBXO5, FBXO8, FBXW2, FBXW5, FBXW7, FERRY3, FITM2, FKBP15, FKBP3, FOXL2, FOXM1, FSAF1, FTH1, FTSJ3, FUT1, FYN, FZD8, G6PD, GABPB2, GABRA3, GABRB2, GAK, GALNS, GART, GAS1, GBA2, GDAP2, GFM2, GGA3, GLA, GLB1L, GLMN, GLOD4, GLT8D1, GLUD1, GNG5, GNGT2, GNL1, GOLGA2, GOLIM4, GON7, GORASP1, GPANK1, GPATCH2, GPC2, GPN3, GRIN2A, GSTA4, GTF2IRD2, GTF3C1, GTPBP2, GUCD1, GYS1, H2AC1, H2AC14, H2AC15, H2AC17, H2AC18, H2AC25, H2AC7, H2AZ1, H2BC11, H2BC12, H2BC13, H2BC21, H2BC3, H3-3B, H3C4, HACL1, HADHA, HAGH, HAND2, HARBI1, HARS1, HCFC1R1, HCN4, HDAC3, HDLBP, HELQ, HERC2, HEXA, HIGD2B, HIP1, HIRA, HIRIP3, HNRNPA2B1, HNRNPDL, HNRNPK, HNRNPR, HOXA11, HPS4, HPS5, HS3ST3A1, HSDL1, HSF2BP, HSFX1, HSP90AA1, HSPA1L, HSPD1, HTR4, ICA1L, IDH3G, IFT20, IFT25, IFT80, IGK, IGSF11, IKBIP, IKZF5, IL17B, IL4I1, IL6ST, ILRUN, IMMP1L, INCA1, INIP, INKA2, INO80, INTS11, INTS12, INTS13, INTS7, INTS9, IQCB1, IRF2BP2, IRF3, IRGQ, IRS2, IRX2, ISG20L2, ITFG1, ITGB1BP1, ITGB3BP, JAKMIP1, JMJD4, JMJD6, KARS1, KBTBD3, KBTBD4, KCNG3, KCNK9, KCTD10, KCTD21, KCTD9, KIAA0319L, KIAA0753, KIAA1143, KIF9, KIN, KLF6, KLHL28, KMT2C, KPNA1, KRIT1, KRTCAP2, KYAT1, L2HGDH, L3HYPDH, LACTB2, LAPTM4A, LARGE1, LATS1, LCMT2, LHX6, LIG1, LIMD2, LIN7C, LINS1, LMBRD2, LMF2, LMNTD2, LONP1, LOXL3, LRCH4, LRRC40, LRRC41, LRRC57, LRRIQ3, LSM1, LSM7, LSS, LTAP1, LYAR, LYPD4, LYRM4, LYSMD1, LZIC, MAGEA12, MARF1, MBD4, MBOAT7, MBTPS1, MCEE, MCM7, MCOLN3, MDH1B, MEA1, MED14, MED19, MED22, MED31, MED8, MEF2B, MEMO1, METTL1, METTL18, METTL4, METTL6, MICOS13, MIMS1, MIPEP, MITD1, MIX23, MMAB, MMADHC, MMS19, MMUT, MNX1, MOB3A, MORN1, MPC2, MPLKIP, MRE11, MRGPRG, MRGPRX1, MRM2, MROH8, MRPL10, MRPL13, MRPL14, MRPL2, MRPL21, MRPL27, MRPL43, MRPL46, MRPL47, MRPL50, MRPL51, MRPS27, MRPS34, MST1, MT-ND6, MTCP1, MTERF3, MTHFR, MTOR, MUTYH, MYO19, MYO9A, NAA38, NAA50, NACC2, NAP1L3, NAT9, NBPF20, NCAPD3, NCBP2, NDUFA11, NDUFA2, NDUFA7, NDUFA8, NDUFB1, NDUFB11, NDUFS1, NEDD8, NELFE, NEURL2, NFS1, NFXL1, NFYB, NGEF, NKIRAS1, NME7, NMRK1, NOC2L, NOL8, NOL9, NOP14, NOP16, NPAT, NPC2, NPHP3, NPRL2, NRCAM, NRL, NSL1, NSUN2, NTHL1, NUDCD1, NUDCD2, NUDT21, NUDT5, NUDT6, NUFIP1, NUMA1, NUP62, NUP62CL, NUP88, NUP98, OARD1, OAT, OBSL1, OIP5, ORC1, OSBPL10, OSBPL3, OSGEP, P3H1, P3H4, PACSIN2, PAF1, PAFAH1B3, PARP9, PATZ1, PAX3, PAXBP1, PBLD, PBRM1, PCDH9, PCED1A, PCID2, PCNA, PCSK4, PCSK7, PDAP1, PDCD10, PDZD11, PDZD7, PDZD9, PECR, PEX1, PEX11A, PFDN2, PFN2, PGAP3, PGAP4, PHB2, PHETA1, PHF10, PHF5A, PIEZO1, PIGF, PIGP, PLAG1, PLAGL2, PLCZ1, PLEKHJ1, PLOD3, PLXNA4, PLXNB1, PMEL, PMS2, PNCK, POFUT2, POGLUT2, POLDIP2, POLDIP3, POLE, POLE3, POLL, POLR1A, POLR2I, POLR2L, POLR3C, POLR3GL, POLR3K, POMC, POMT2, PPAT, PPIL3, PPIL6, PPM1K, PPP1R10, PPP1R3D, PPP2R3C, PPP3CA, PRDM10, PRKCQ, PRKDC, PRKN, PROSER1, PRPF40A, PSD, PSMA1, PSMA2, PSMA7, PSMD10, PSME2, PSME3IP1, PSPH, PTCD1, PTGES2, PTRH1, PTRH2, PURG, PUS7L, PXDC1, PYY, RAB11FIP2, RAB24, RAB2B, RAD21, RAF1, RANBP10, RARS2, RB1CC1, RBKS, RBM18, RCHY1, RECQL, RECQL4, RECQL5, RETSAT, REV3L, RFNG, RGS11, RGS19, RHBDD3, RHOA, RIDA, RMND1, RNF113A, RNF166, RNF170, RNF25, RPL12, RPL18, RPL36AL, RPL4, RPL9, RPS2, RPS25, RPS29, RPUSD1, RRP8, RRP9, RSF1, RSPH1, RTL1, RTN4IP1, RWDD4, RXRB, S100A13, SAFB2, SARS2, SASS6, SCLT1, SCN4B, SCO1, SCRIB, SDF2, SDF4, SEC16A, SEC22C, SERINC1, SERINC4, SERP1, SETD3, SF3A1, SFMBT1, SFT2D1, SGCE, SGSH, SGTB, SH3TC2, SH3YL1, SHARPIN, SHC1, SHE, SHISA2, SHPK, SIAE, SIAH2, SIRT2, SIRT3, SKA2, SKA3, SKIC3, SLC20A2, SLC25A11, SLC25A32, SLC25A40, SLC25A6, SLC2A14, SLC39A1, SLC39A6, SLC5A6, SLC6A3, SLC7A3, SLC7A6OS, SLX4, SMC1A, SMC1B, SMC6, SMG1, SMG5, SMG6, SMPD4, SMYD4, SNRNP40, SNRPD2, SNW1, SNX5, SPART, SPATA2L, SPATA6L, SPPL3, SPRING1, SPSB3, SREK1IP1, SRPRA, SRSF2, SRSF9, ST13, ST7L, STRBP, STRN3, STRN4, STX10, STX8, STYXL1, SUGP2, SUPT16H, SUPT7L, SURF1, SURF4, SVBP, SYNCRIP, TADA3, TAF1D, TAF5L, TAF6, TAF9, TAOK3, TAP1, TATDN1, TAX1BP3, TBC1D16, TBX5, TCP1, TDP2, TDRP, TEPSIN, TEX14, TFAP4, TFB2M, TFPT, THAP10, THAP4, THAP5, THAP8, THBS3, THOC7, THRB, THYN1, TIGD1, TIGD4, TIMM17B, TIMM23, TIMM8B, TIMM9, TJP1, TK1, TLN1, TM2D2, TMED5, TMED8, TMEM116, TMEM123, TMEM127, TMEM129, TMEM130, TMEM143, TMEM176B, TMEM186, TMEM205, TMEM217, TMEM234, TMEM243, TMEM258, TMEM53, TMEM59, TMEM68, TMEM87A, TNFRSF10A, TNPO3, TOM1L2, TOMM70, TOP3A, TP53, TPGS2, TPMT, TPR, TPST2, TRADD, TRAK2, TRAPPC1, TRAPPC2, TRIAP1, TRIM23, TRIM35, TRIM59, TRIM74, TRIP12, TRMT112, TRMT1L, TRMT2A, TRMT5, TRMT6, TRPC5, TRPT1, TRUB2, TSGA10, TSLIG1, TSPAN19, TSR1, TSSK6, TST, TSTD2, TTC13, TTI1, TTI2, TUBA4A, TUBD1, TUBE1, TUBGCP2, TXNDC12, TXNDC16, TXNDC9, TXNL4B, TXNRD2, U2AF1L4, UBA6, UBE2D3, UBTF, UCHL5, UCK1, UFD1, ULK4, UROS, USP24, USP36, USP37, USP46, VCF1, VIPAS39, VMA22, VPS29, VPS35, VPS52, VRK3, WARS1, WASF1, WBP11, WDFY3, WDHD1, WDR12, WDR27, WDR46, WDR77, WDR83OS, WDR87, WFDC3, WNT7B, XPA, XPC, XPO5, XRCC3, XRRA1, YARS1, YES1, YIPF2, YIPF3, YIPF5, YME1L1, YRDC, YY1AP1, ZBED3, ZBED5, ZBTB25, ZBTB4, ZBTB44, ZCRB1, ZDHHC24, ZDHHC3, ZDHHC6, ZFC3H1, ZFTRAF1, ZMAT5, ZMYM5, ZMYND12, ZNF142, ZNF182, ZNF248, ZNF319, ZNF425, ZNF436, ZNF490, ZNF496, ZNF566, ZNF597, ZNF668, ZNF721, ZNF75D, ZRANB3, ZSCAN32, ZZEF1

Column: 1471-2148-9-55-S2.xls-Human-GeneSymbol_1
Genes (1011): AAMDC, AASDHPPT, ABCD1, ABCE1, ABCG8, ABHD18, ABI3, ABITRAM, ACAD10, ACAD8, ACADSB, ACADVL, ACO2, ACOT13, ACP1, ACTN3, ACTR2, ADAM9, ADGRB3, ADGRG4, ADK, ADORA2A, ADPRM, AFDN, AFG2A, AFMID, AHSA1, AIMP1, AIMP2, AKAP1, AKAP11, AKIP1, ALDH1B1, ALG11, ALG6, AMDHD1, ANAPC11, ANAPC16, ANKIB1, ANKRD34A, ANKRD49, ANKRD62, ANKZF1, ANO6, AP3M2, AP3S1, AP4M1, AP4S1, AP5M1, APAF1, APEX1, APLF, ARFIP1, ARIH2, ARL6IP6, ARMC10, ARMC6, ARNT2, ARPC4, ARRB2, ARSK, ARV1, ASB7, ATF5, ATG13, ATG4A, ATG4B, ATM, ATP5F1C, ATP5PB, ATP6V0E2, ATP6V1A, ATP6V1C1, ATRAID, ATXN7, B2M, B3GALT6, BABAM2, BACE2, BAG4, BAMBI, BANF1, BASP1, BBS4, BCAP29, BCCIP, BCKDHA, BCL2L12, BCS1L, BHMT2, BICD1, BIVM, BKGD, BLM, BLZF1, BMPR1B, BRCC3, BROX, BTD, BTF3L4, BTG2, BUD23, BUD31, BYSL, BZW2, C12orf60, C14orf119, C19orf33, C19orf44, C1orf122, C1orf50, C2orf15, C5orf22, C6orf120, C8G, C9orf43, C9orf85, CABIN1, CALCOCO2, CAMSAP2, CAPN1, CAPZA1, CAPZA3, CATSPERD, CBX3, CBY1, CCDC136, CCDC18, CCDC22, CCDC40, CCM2, CCNK, CCS, CCT5, CCT6A, CDC123, CDC37L1, CDC40, CDC45, CDCA2, CDK2, CDS2, CDV3, CENPN, CENPO, CENPP, CENPQ, CEP135, CEP164, CEP350, CEP44, CEP57, CEP63, CEP68, CEP95, CEPT1, CES2, CFAP52, CFAP57, CHCHD7, CHL1, CHMP5, CHTF18, CHTOP, CIAO1, CIMAP1A, CIRBP, CISD2, CKS1B, CLCN6, CLIP4, CNOT9, CNST, CNTD1, CNTNAP1, CNTNAP2, CNTROB, COA8, COG2, COL4A2, COL4A3, COL4A5, COMT, COQ4, COQ6, COQ9, COX4I1, CPSF2, CPSF3, CPSF4, CREB3, CREB3L4, CREBL2, CRELD2, CRHR1, CRIPT, CSAG1, CSNK2B, CSTF1, CTDP1, CTNNA1, CTNS, CTSA, CUL4A, CUTC, CUX1, CWC27, CXorf58, CYB561D2, CYB5D1, CYB5D2, CYP4V2, DAP3, DARS2, DBF4, DBI, DCAF11, DCAF13, DCAF6, DCLRE1B, DCPH1, DCST1, DCTN5, DDX20, DDX42, DDX49, DFFB, DHODH, DHX38, DHX9, DMAC2L, DMRTC2, DNAAF1, DNAAF19, DNAAF6, DNAAF8, DNAI1, DNAJB5, DNAJB9, DNAJC24, DNM1, DNTTIP1, DOK1, DORIP1, DPCD, DRAP1, DRC3, DTL, DTWD1, DTX3L, DUOX1, DUOXA2, DUS2, DUS4L, DYDC2, DYNLL1, DZIP3, E4F1, EAF1, EAF2, ECE2, EEF1AKMT3, EEF1B2, EHD3, EIF2A, EIF2S1, EIF3I, EIF3J, EIF4E2, EIF5B, ELAPOR1, ELMOD3, ELP2, ELP4, ELP5, EMC6, EMD, EME1, EME2, EMG1, ENY2, EPC2, ERBB2, ERLEC1, ERMAP, ERMARD, ERP29, EWSR1, EXOC3, EXOSC7, FAAP24, FAHD1, FAM162A, FAM167B, FAM216A, FAM217B, FANCD2, FANCM, FARS2, FASTKD2, FBH1, FBXL15, FBXL8, FBXO24, FBXO36, FBXO44, FCF1, FEN1, FGF18, FGF21, FGFR1OP2, FIG4, FIRRM, FKBP10, FKBP1C, FKBP4, FKBP6, FKRP, FLYWCH1, FMNL1, FOXF1, FOXRED1, FPGT, FRG1, FRMD6, FTO, FZD10, FZD6, G3BP1, GABPA, GALK2, GALNT17, GANC, GARRE1, GCKR, GCNA, GCNT1, GDI1, GGPS1, GID4, GID8, GIGYF2, GLIPR1L2, GLRX5, GMPR2, GNG3, GNL3, GNPAT, GNPTG, GOLT1B, GPALPP1, GPATCH11, GPN1, GPR137C, GPR27, GPRIN2, GPS1, GRK4, GSTCD, GSTT2, GSTZ1, GTF2H1, GTF2H3, GTF2IRD2B, GTF3C4, GUCY2D, H1-0, H2AC11, H2AC12, H2AC13, H2AC16, H2AC19, H2AC20, H2AC6, H2AC8, H2BC1, H2BC14, H2BC15, H2BC17, H2BC26, H3-3A, HADHB, HAGHL, HARS2, HAUS1, HAUS2, HEXD, HFE, HGS, HHIP, HIGD2A, HLA-A, HLA-G, HMBOX1, HMGA1, HMGCR, HMMR, HNRNPA1, HNRNPH2, HNRNPH3, HOOK3, HS2ST1, HSCB, HSD11B1L, HSF1, HSPA14, HSPA1A, HSPE1, HTRA2, HYPK, IER2, IFI27L1, IFT122, IGHMBP2, IK, IKBKG, IL17D, IL17RB, ILK, IMP4, INHA, INO80E, INVS, IRAK4, ISCA2, ISL1, ITPKC, ITSN1, IZUMO4, JKAMP, JRKL, KATNIP, KCNK13, KCTD11, KCTD16, KCTD2, KDM1B, KDM4D, KHNYN, KIAA0586, KIAA1328, KIF15, KIF1C, KIF20A, KIF4A, KIFC2, KLC4, KLF13, KLF3, KLHDC3, KLHL18, KLHL2, KLHL23, KNTC1, KPNB1, LDAF1, LIAS, LIN52, LMLN, LRRC14, LRRC42, LRRC45, LRRC46, LRRC49, LRRC51, LRRC8A, LRRIQ1, LRSAM1, LSM3, LYPLAL1, MAD2L1BP, MAF1, MAP2K1, MAP2K5, MAPDA, MAPKAPK5, MASTL, MCHR1, MCM4, MCM8, MDH1, MDH2, MED29, METTL25, METTL25B, MFAP3, MGAT2, MGME1, MIER1, MIS12, MLH1, MLLT11, MOCS3, MORN2, MORN5, MOSPD2, MPHOSPH10, MPST, MRM3, MRPL18, MRPL30, MRPL32, MRPL37, MRPL40, MRPL49, MRPL54, MRPL57, MRPS11, MRPS12, MRPS18B, MRPS18C, MRPS7, MRRF, MRTO4, MSH3, MT-ATP8, MT-CO1, MT-CO2, MT-CYB, MT-ND2, MTBP, MTHFD1, MTNAP1, MTREX, MTRR, MTX1, MUC3B, MVK, NAGS, NANOGP8, NBR1, NCBP1, NCDN, NCSTN, NDC80, NDEL1, NDOR1, NDUFA1, NDUFA13, NDUFAF2, NDUFAF3, NDUFAF5, NDUFAF7, NDUFB3, NDUFB5, NDUFB9, NDUFS2, NDUFS3, NDUFV1, NEK11, NFKBIB, NFKBIL1, NFYA, NHLRC2, NIF3L1, NIP7, NIPBL, NIT1, NKIRAS2, NLN, NLRP4, NMNAT1, NMT1, NNT, NOC4L, NOP9, NOXA1, NPAS1, NSA2, NSDHL, NSUN3, NTN1, NUBP2, NUDT1, NUDT22, NUDT4, NUP188, NUP58, NUSAP1, NXPH3, OCIAD1, ODR4, OFD1, OGFOD1, OGFOD2, OPRL1, OPTN, ORAI3, ORC3, ORC6, OSMR, OSTF1, OXNAD1, PAAF1, PACRG, PAICS, PAPOLA, PARD6A, PARG, PARP2, PARP3, PCIF1, PCNT, PDCD11, PDE3B, PDHX, PDIA2, PDIA3, PEA15, PEG10, PEX11B, PEX13, PFDN6, PGAM1, PGBD4, PHF7, PHKB, PHOSPHO2, PIAS3, PIBF1, PIGG, PIGQ, PIGW, PIGX, PKIB, PKP4, PLD3, PMM2, PMPCA, PNKD, PNMT, POFUT1, POLH, POLK, POLR1C, POLR2A, POLR2F, POLR3D, POLR3F, POLR3G, POP1, PPCS, PPFIA3, PPHLN1, PPME1, PPP2R5A, PPWD1, PQBP1, PRDX5, PRELID1, PRIMPOL, PRKCSH, PRMT7, PRORP, PRPF31, PRPF38A, PRPF4, PRR11, PRR3, PSENEN, PSMB9, PSMC5, PSMD13, PSMG2, PTCD2, PTDSS1, PTK2B, PTPA, PTPN4, PXMP2, QPCTL, QRSL1, QTRT2, R3HDM1, RAB22A, RABL2A, RAD17, RAD51, RAD51AP1, RAD51C, RAD9B, RAI1, RALGPS1, RANBP1, RASAL2, RASSF7, RBBP4, RBBP6, RBM10, RBM3, RBM7, REEP6, RELL2, RER1, RFXANK, RGL1, RGP1, RGS9BP, RHNO1, RHPN1, RIBC1, RIBC2, RIOK1, RITA1, RMI1, RNF115, RNF123, RNF138, RNF167, RNF169, RNF213, RNF31, RNF32, RNF40, RNF5, RNFT2, RNMT, RO60, ROMO1, ROR1, RPA1, RPAIN, RPAP2, RPL15, RPL28, RPL34, RPL7A, RPN2, RPP38, RPRD1B, RPS18, RPS27A, RPS28, RPS6KB1, RREB1, RRP1B, RSPRY1, RTL4, RUNDC1, RUSC1, RUVBL2, S100PBP, SACM1L, SAFB, SALL3, SAMD15, SAP30BP, SCAMP1, SCNM1, SCRN3, SCYL2, SDHA, SDHD, SEC61B, SENP3, SENP8, SERPINI1, SETD5, SF3A2, SF3B3, SFXN2, SFXN3, SGSM2, SHLD2, SIPA1L3, SKIC2, SKP2, SLC22A4, SLC25A27, SLC26A11, SLC29A4, SLC31A1, SLC35A3, SLC35A4, SLC35A5, SLC38A12, SLC38A6, SLC39A13, SLC39A7, SLC39A9, SLC3A2, SLC4A1AP, SLC52A2, SLC66A1, SLC9D1, SLIRP, SLX1A, SLX1B, SLX9, SMC4, SMCHD1, SMCR8, SMIM19, SMPD2, SNAP47, SNRNP25, SNRPA, SNRPD3, SNTG2, SNX17, SNX25, SNX30, SOCS4, SON, SOWAHC, SOX1, SOX17, SP4, SP5, SPA17, SPACA9, SPATA1, SPATA17, SPATA33, SPCS1, SPCS2, SPHK2, SPPL2B, SPRED1, SPRTN, SPTBN4, SRD5A1, SRR, SRSF11, SS18L1, SS18L2, SSBP1, SSNA1, SSPN, SSR4, SSTR5, STAG3, STK16, STK36, STKLD1, STRADB, STUB1, STX17, STXBP4, SUGCT, SULT1A3, SULT1A4, SUPT6H, SURF2, SWI5, SWT1, SYNGR4, SZT2, TACC3, TADA2A, TAS1R1, TATDN3, TBC1D17, TBC1D22B, TBCB, TBX2, TCEANC2, TCF12, TCP11L2, TCTA, TDRD10, TECPR2, TERF2IP, TEX55, TGFB2, TGS1, THAP2, THAP6, THNSL1, THOC6, TIGD5, TIMM10B, TIMM21, TIPARP, TKFC, TKTL1, TLX3, TMA7, TMEM138, TMEM176A, TMEM208, TMEM43, TMEM63B, TMEM79, TMEM80, TMEM8B, TMTC3, TMUB2, TMX2, TNFAIP1, TOE1, TOGARAM1, TOX4, TPCN1, TRABD, TRAF7, TRAPPC2L, TRAPPC4, TRHDE, TRIM46, TRIM71, TRIM73, TRIP13, TRMT13, TSC2, TSC22D2, TSEN34, TSNAX, TSNAXIP1, TSPAN32, TSPAN4, TTC16, TTC21A, TTC3, TTC31, TTLL5, TTLL9, TUBA4B, TUBG1, TWNK, TWSG1, TXNDC17, TYMS, TYW3, U2SURP, UBA5, UBAC2, UBAP2L, UBE3B, UBE3C, UBFD1, UBIAD1, UBR7, UBTD1, UHRF1, UNC50, UNC79, UQCR10, UQCRH, URB2, USP20, USP27X, USP35, USP38, USP5, UST, UTP15, UTP4, VMA12, VMAC, VMP1, VPS13D, VPS16, VPS26B, VPS37A, VTI1A, WASF3, WDR20, WDR25, WDR3, WDR62, WDR81, WDR83, WHR1, WRAP53, WRN, XKR9, XPOT, XRCC4, XRCC6, ZBTB1, ZBTB37, ZBTB49, ZC3H12A, ZC3H12C, ZC3H18, ZCCHC17, ZDHHC16, ZFAND3, ZFPL1, ZFYVE19, ZFYVE21, ZGPAT, ZMYND15, ZNF174, ZNF189, ZNF22, ZNF277, ZNF326, ZNF37A, ZNF398, ZNF408, ZNF449, ZNF473, ZNF474, ZNF485, ZNF511, ZNF524, ZNF534, ZNF568, ZNF576, ZNF596, ZNF639, ZNF646, ZNF664, ZNF740, ZNF81, ZNF830, ZNHIT1, ZSWIM3, ZWILCH
